Source: Rummagene, which extracts columns of genes from supplementary tables. Genes are given as human symbols even where the study used another organism, and not in the table's order.

Genes (2386): AACS, AATF, ABAT, ABCA3, ABCA5, ABCB10, ABCB7, ABHD10, ABHD17B, ABHD3, ABI2, ABLIM2, ACACA, ACAD9, ACADM, ACBD5, ACBD6, ACOT7, ACSBG2, ACTL6A, ACTN4, ACTR1A, ACTR6, ACVR1B, ACVR2B, ACYP1, ADAM22, ADAM23, ADAMTS17, ADAMTS6, ADARB1, ADAT1, ADCK5, ADCY1, ADCY3, ADCY6, ADD2, ADGRL1, ADGRL3, ADH5, ADK, ADNP, AFAP1, AFAP1L2, AFG2A, AGAP1, AGAP3, AGAP9, AGBL3, AGBL4, AGO2, AGPAT4, AGPAT5, AHI1, AIM2, AK9, AKAP12, AKIRIN2, AKNAD1, ALG6, ALG8, ALMS1, AMH, AMOTL2, AMPH, ANAPC1, ANAPC10, ANAPC11, ANAPC7, ANK1, ANKLE2, ANKMY1, ANKRD26, ANKRD28, ANKRD36, ANKRD36B, ANKRD36C, ANKRD50, ANKRD6, ANKRD7, ANKS6, ANKUB1, ANLN, ANO10, ANO6, ANP32A, ANP32B, ANP32E, ANTXR1, AP1M1, AP3B2, AP3M1, APAF1, APBB2, APLF, APLP2, APOLD1, APOOL, APPL1, ARFGAP3, ARHGAP11A, ARHGAP20, ARHGAP23, ARHGAP33, ARHGEF2, ARHGEF39, ARHGEF9, ARID1A, ARID2, ARK2C, ARL13B, ARL17A, ARL2BP, ARL4A, ARL6IP6, ARMC1, ASAH2B, ASAP2, ASCC3, ASCL1, ASF1B, ASH2L, ASIC1, ASPM, ASPN, ASRGL1, ASXL1, ATAD2, ATAD5, ATCAY, ATE1, ATF1, ATF2, ATF7IP, ATG10, ATG4C, ATG4D, ATL1, ATL2, ATP13A5, ATP1B3, ATP5F1A, ATP5F1B, ATP8A2, ATPSCKMT, ATR, ATRIP, ATRNL1, ATRX, AURKA, AURKB, B3GALNT2, B4GALNT1, B4GALNT3, B4GALT6, BACH2, BAG6, BAHCC1, BAIAP2L1, BARD1, BASP1, BAZ1A, BAZ1B, BCHE, BCL11B, BCL2L14, BCL7A, BCL7C, BCOR, BEND7, BEST3, BEX1, BEX3, BEX4, BICD1, BIRC5, BLM, BLVRA, BMERB1, BMP7, BORA, BORCS5, BPHL, BRAF, BRAP, BRCA1, BRCA2, BRD4, BRD7, BRD8, BRDT, BRF1, BRINP2, BRINP3, BRIP1, BRME1, BRMS1L, BSG, BSN, BTF3L4, BTG1, BTG3, BTN2A2, BTN3A2, BUB1, BUB1B, BUB1B-PAK6, BUB3, BUD13, BUD23, BZW1, C11orf96, C12orf76, C14orf93, C18orf54, C1orf159, C1orf185, C1orf21, C21orf58, C2CD3, C2CD5, C2orf69, C2orf80, C3orf70, C5, C5orf34, CA13, CA8, CACNA1A, CACNA1C, CACNA2D1, CACNB4, CACNG4, CAD, CALCRL, CALD1, CALM3, CALU, CAMK1, CAMK1D, CAMKK2, CAMSAP1, CAMSAP2, CAND1, CAND2, CAP2, CAPN5, CAPRIN1, CARD8, CARHSP1, CASC3, CASP2, CASP8AP2, CASTOR2, CAV3, CBFB, CBR3, CBX1, CBX3, CBX5, CCAR1, CCDC107, CCDC12, CCDC134, CCDC138, CCDC14, CCDC148, CCDC15, CCDC150, CCDC171, CCDC18, CCDC200, CCDC34, CCDC66, CCDC7, CCDC77, CCDC82, CCDC85C, CCDC88A, CCHCR1, CCM2, CCNA2, CCNB1, CCNB2, CCNB3, CCND1, CCND2, CCNE2, CCNF, CCNG2, CCP110, CCSAP, CCT2, CCT4, CCT5, CCT6A, CD200, CDAN1, CDC20, CDC23, CDC25C, CDC27, CDC37, CDC42BPA, CDC45, CDC50A, CDC5L, CDC6, CDC7, CDCA2, CDCA3, CDCA4, CDCA5, CDCA7, CDCA7L, CDCA8, CDH11, CDH12, CDH13, CDH2, CDH24, CDIN1, CDK1, CDK14, CDK16, CDK19, CDK2, CDK4, CDK5RAP2, CDK6, CDK8, CDKAL1, CDKL1, CDKN2C, CDKN3, CDYL, CEBPZOS, CECR2, CELF5, CEMIP2, CENPA, CENPC, CENPE, CENPF, CENPH, CENPI, CENPK, CENPL, CENPM, CENPN, CENPO, CENPP, CENPQ, CENPT, CENPU, CENPX, CEP112, CEP120, CEP128, CEP131, CEP135, CEP152, CEP162, CEP164, CEP170, CEP192, CEP20, CEP250, CEP295, CEP41, CEP43, CEP44, CEP55, CEP57, CEP57L1, CEP63, CEP68, CEP70, CEP76, CEP78, CEP83, CEP85, CEP85L, CEP89, CEP97, CERK, CERS5, CERS6, CFAP20, CFAP20DC, CFAP44, CFAP92, CFDP1, CFTR, CGGBP1, CHAF1A, CHAMP1, CHCHD3, CHCHD6, CHD1L, CHD3, CHD6, CHD7, CHD9, CHEK1, CHEK2, CHIC2, CHLSN, CHM, CHN1, CHST9, CHTF18, CIAPIN1, CIBAR1, CILK1, CIP2A, CISD1, CISD2, CIT, CKAP2, CKAP2L, CKAP5, CKB, CKS2, CLBA1, CLCN5, CLEC2D, CLGN, CLIC4, CLOCK, CLSPN, CLSTN2, CMC2, CMSS1, CNIH4, CNOT1, CNOT10, CNOT6, CNOT6L, CNOT9, CNRIP1, CNTLN, CNTRL, CNTROB, COA1, COG8, COL4A3, COL5A2, COL9A1, COMMD4, COP1, COPG2, COQ2, COQ5, CORO1C, COX6C, COXFA4, CPAP, CPNE3, CPSF3, CPSF4, CPSF6, CRB1, CREB5, CRIM1, CRISPLD1, CRLF3, CRMP1, CRTAC1, CRY1, CS, CSDE1, CSE1L, CSGALNACT2, CSMD2, CSPP1, CSTF3, CSTPP1, CTCF, CTDSPL2, CTIF, CTNNA2, CTNNAL1, CTNNBL1, CTPS1, CTTNBP2, CUL1, CUX1, CXXC4, CYP3A5, CYREN, CYTH3, DAG1, DAP, DAPK2, DARS2, DAZAP1, DBF4, DBF4B, DBN1, DCAF10, DCAF13, DCAF15, DCAF16, DCAF7, DCBLD2, DCLRE1C, DCP2, DCTN2, DCUN1D4, DCXR, DDAH1, DDAH2, DDB2, DDIAS, DDR2, DDX11, DDX23, DDX39A, DDX50, DEK, DENND1B, DENND2A, DENND5B, DENND6A, DEPDC1, DEPDC1B, DEPDC4, DESI2, DGCR8, DGKH, DGKI, DHDDS, DHFR, DHRS4L2, DHRS7B, DHRSX, DHX15, DHX30, DHX38, DHX57, DHX8, DHX9, DIAPH1, DIAPH3, DIDO1, DIO2, DIP2A, DIRAS2, DISC1, DKC1, DLG3, DLGAP1, DLGAP5, DLL3, DNA2, DNAH11, DNAH6, DNAJC9, DNER, DNM1, DNM3, DNMT1, DNMT3B, DOK6, DONSON, DOP1B, DOT1L, DPF1, DPP6, DPY19L2, DPY19L4, DPYSL4, DPYSL5, DR1, DRC2, DRC8, DSCC1, DSEL, DSN1, DTL, DTYMK, DUOX1, DUSP10, DUSP12, DUSP16, DVL3, DYNC2I2, DYNLL2, DYRK1A, DYRK4, DZIP1, DZIP1L, DZIP3, E2F1, E2F2, E2F3, E2F5, E2F7, E2F8, ECD, ECE1, ECM2, ECT2, EEA1, EEFSEC, EEIG2, EFCAB11, EFCAB5, EFCAB7, EFL1, EFS, EGFR, EHBP1, EID1, EIF1B, EIF2AK3, EIF2B3, EIF4A2, EIF4E, EIF4EBP2, EIF4ENIF1, EIF4H, EIF5B, ELAPOR2, ELAVL1, ELAVL3, ELAVL4, ELF2, ELOVL5, ELP6, EMC3, EMC8, EMC9, EME1, EML4, EML5, EMSY, ENAH, ENC1, ENOPH1, ENTREP3, EPB41, EPB41L5, EPC1, EPHB2, EPM2AIP1, EPN2, EPS8, ERBB2, ERC2, ERGIC2, ERI1, ERI2, ERLIN1, ESCO2, ESF1, ESPL1, ESR2, ESRRG, ESYT2, ETV1, EXO1, EXOC4, EXOC6, EXOG, EXOSC6, EXOSC8, EXOSC9, EYA1, EZH2, FAABTP, FAAH, FAF1, FAM107B, FAM111A, FAM111B, FAM133B, FAM149B1, FAM161A, FAM171A2, FAM174B, FAM181B, FAM184A, FAM185A, FAM20B, FAM216A, FAM3C, FAM76B, FANCA, FANCB, FANCC, FANCD2, FANCD2OS, FANCE, FANCG, FANCI, FANCL, FANCM, FARS2, FARSB, FAXC, FBF1, FBLN7, FBXL20, FBXL4, FBXL5, FBXL7, FBXO11, FBXO16, FBXO21, FBXO22, FBXO34, FBXO4, FBXO5, FBXW8, FDPS, FERMT1, FGD1, FGF12, FGF14, FGF9, FHL1, FHOD3, FIGN, FIGNL1, FILIP1L, FIRRM, FKBP3, FLOT2, FLVCR1, FN3KRP, FNDC3B, FOXG1, FOXK2, FOXM1, FOXN2, FOXN4, FOXP1, FREM1, FRYL, FSD1, FUS, FUT9, FXR1, FZR1, G2E3, G3BP1, GAB1, GABPB1, GABRA3, GALNT13, GALNT8, GALR1, GAP43, GAPDH, GAREM2, GAS2L3, GATAD2A, GATAD2B, GBA1, GBE1, GCNT2, GDAP1, GDI2, GEN1, GFOD2, GFPT1, GFRA1, GGH, GIGYF1, GINS1, GINS2, GINS4, GJC1, GKAP1, GLCCI1, GLDC, GLMN, GLRA2, GLS2, GLYATL2, GMCL1, GMNN, GMPS, GNA12, GNAS, GNB1, GNB5, GNG2, GNG4, GNGT1, GNPDA2, GOLM1, GOLT1B, GON4L, GPAA1, GPANK1, GPATCH2, GPC2, GPC6, GPD2, GPR137C, GPR156, GPR158, GPR161, GPR173, GPR176, GPR180, GPR19, GPR63, GPRASP3, GPSM2, GRIA4, GRID2, GRIK2, GRIK3, GRK4, GRM8, GSDMB, GSG1L, GSK3B, GSTA4, GSTCD, GTF2A1, GTF2F1, GTF3C1, GTF3C5, GTPBP1, GTPBP2, GTPBP8, GTSE1, GUCY1A2, GULP1, GUSB, GVQW3, GXYLT1, H1-10, H2AX, H2AZ1, H2AZ2, H3-3A, H4C3, HACD2, HACD3, HACE1, HADH, HADHA, HAGH, HAT1, HAUS1, HAUS2, HAUS5, HAUS6, HAUS8, HCFC1, HDAC2, HDAC8, HDGF, HDGFL2, HDGFL3, HDIP1, HDX, HECA, HECTD4, HECW1, HELLS, HES6, HIC2, HILPDA, HINT1, HIPK1, HJURP, HLA-A, HLCS, HLTF, HMG20B, HMGA1, HMGB2, HMGN1, HMGN2, HMGN3, HMGXB4, HMMR, HMX1, HNRNPA0, HNRNPA1, HNRNPA2B1, HNRNPA3, HNRNPD, HNRNPF, HNRNPH1, HNRNPH3, HNRNPL, HNRNPLL, HNRNPM, HNRNPR, HNRNPU, HNRNPUL1, HOMER2, HOOK2, HOXD10, HOXD3, HP1BP3, HPRT1, HPS4, HROB, HS6ST2, HSD17B11, HSF2, HSF2BP, HSP90B1, HSPA4L, HUNK, HUWE1, HYAL1, HYCC1, HYI, IAPP, IARS1, ICA1L, IDH1, IFI27L1, IFNAR1, IFT122, IFT25, IFT56, IFT81, IGF1R, IGF2BP3, IGFBP2, IKBIP, IL7, ILDR2, ILF2, ILF3, ILRUN, IMMP1L, IMMT, INCENP, ING3, INIP, INSIG2, INTS13, INTS7, INTU, IP6K1, IPMK, IPO11, IPO9, IPPK, IQGAP2, IQGAP3, IRAK1BP1, ITGAE, ITGB3BP, JAG1, JAM3, JPT1, JPT2, KANSL2, KANSL3, KANTR, KAT6B, KAT7, KATNA1, KATNAL1, KATNB1, KATNIP, KBTBD2, KCNAB3, KCNH7, KCNK2, KCNMB3, KCNQ1, KCNT2, KCTD20, KCTD9, KDM1A, KDM2B, KHDC1, KHDC4, KHDRBS1, KHDRBS3, KHSRP, KIAA0586, KIAA1328, KIAA1549, KIAA1586, KIAA1958, KIF11, KIF14, KIF15, KIF18A, KIF18B, KIF20A, KIF20B, KIF21A, KIF22, KIF23, KIF24, KIF26B, KIF2A, KIF2C, KIF3C, KIF4A, KIF5A, KIF5B, KIF7, KIFC1, KIRREL1, KLF12, KLF13, KLHDC3, KLHL13, KLHL23, KLHL42, KLHL7, KLRC1, KLRC2, KLRC4-KLRK1, KLRG1, KMT2A, KMT2E, KMT5A, KNL1, KNSTRN, KNTC1, KPNA2, KPNB1, KRABD5, KRAS, KRI1, KRIT1, L2HGDH, LAPTM4B, LARGE1, LARS2, LBR, LCA5, LCLAT1, LCORL, LDHB, LDLRAD3, LETMD1, LHFPL3, LHFPL4, LHX2, LIG1, LIG3, LIMA1, LIMD1, LIN52, LIN54, LIN9, LIX1L, LMAN2L, LMBR1, LMF2, LMNA, LMNB1, LMNB2, LMO1, LMO7, LMOD1, LMTK2, LNP1, LNX1, LONRF1, LPCAT3, LRP11, LRP12, LRP5, LRP6, LRP8, LRR1, LRRC20, LRRC23, LRRC37A, LRRC37A2, LRRC37A3, LRRC41, LRRC45, LRRCC1, LRRFIP1, LRRK2, LRRN1, LSM12, LSM2, LSM4, LSM5, LSM6, LSM8, LYPD6, LYRM4, MACO1, MACROD1, MACROD2, MACROH2A2, MAD1L1, MAD2L1, MAD2L2, MAGI1, MAGI3, MAGOHB, MALRD1, MAML2, MANEA, MAP1B, MAP3K1, MAP3K13, MAP3K20, MAP3K4, MAPK11, MAPK1IP1L, MAPK6, MAPK8, MAPK9, MARCKS, MARCKSL1, MARK1, MAST1, MAST2, MASTL, MAZ, MBD3, MCC, MCEE, MCM10, MCM3, MCM4, MCM5, MCM6, MCM7, MCM8, MCM9, MCPH1, MCU, MDC1, MDH1, MED1, MED21, MED24, MEGF11, MEIS1, MEIS2, MELK, MEST, MET, METAP1, METTL2B, METTL4, MEX3A, MFGE8, MFSD12, MGME1, MIB1, MICU1, MID1, MIPOL1, MIS18BP1, MKI67, MKRN1, MKRN2OS, MKRN3, MLF2, MLH1, MLIP, MLLT10, MLLT3, MMP16, MMS22L, MND1, MNS1, MNX1, MORC4, MORF4L2, MPHOSPH9, MPPED2, MRE11, MRPL37, MRPL57, MRTFB, MSH2, MSH6, MSI1, MSL2, MSRA, MT-CO1, MTBP, MTCL1, MTCL2, MTERF1, MTERF3, MTF2, MTFR1, MTHFD1, MTMR2, MTMR9, MTRF1L, MTRFR, MTSS1, MUTYH, MXD3, MXRA7, MYBL1, MYBL2, MYEF2, MYH10, MYH11, MYL6B, MYO19, MYO1C, MYO5C, MZT1, MZT2B, N4BP2, NAA38, NAA50, NAALADL2, NACA, NAE1, NAP1L1, NAP1L4, NAPB, NAPEPLD, NASP, NBPF1, NBPF11, NBPF19, NBPF9, NCALD, NCAPD2, NCAPD3, NCAPG, NCAPG2, NCAPH, NCAPH2, NCBP1, NCEH1, NCLN, NCOR2, NDC1, NDC80, NDE1, NDRG3, NDUFA12, NDUFAF1, NDUFAF5, NDUFAF6, NDUFB6, NEDD1, NEDD4L, NEGR1, NEIL3, NEK10, NEK2, NEK4, NELL2, NEMP1, NET1, NETO1, NETO2, NEU3, NEURL1B, NEXMIF, NFATC2IP, NFATC3, NFIB, NFIC, NFIX, NFXL1, NFYB, NGDN, NGLY1, NHLRC2, NHLRC3, NIN, NIPA1, NIPBL, NKAIN1, NKD1, NKX2-2, NLGN1, NLGN4X, NLGN4Y, NMT2, NMU, NNT, NOCT, NOL4, NOM1, NONO, NOP58, NOSTRIN, NOTCH2, NOVA1, NOX4, NR2C2, NR6A1, NRCAM, NRDC, NREP, NRF1, NRG1, NRG2, NRXN1, NSD2, NSF, NSL1, NSMCE2, NSMCE4A, NSRP1, NSUN6, NT5C3A, NT5DC2, NT5M, NTN4, NUBPL, NUCB2, NUCKS1, NUDC, NUDCD1, NUDCD2, NUDT13, NUDT21, NUDT5, NUDT6, NUF2, NUMA1, NUP107, NUP153, NUP155, NUP188, NUP205, NUP210, NUP35, NUP37, NUP43, NUP50, NUP54, NUP58, NUP85, NUP88, NUP93, NUP98, NUSAP1, NVL, NXN, OARD1, OBI1, ODF2, ODF2L, ODR4, OGG1, OIP5, OLA1, OLIG1, OLIG2, OMG, ONECUT2, OOEP, OPRD1, OR4N2, ORC1, ORC3, ORC5, ORC6, OSBP, OSBPL6, OSGEPL1, OTUD4, OTUD7A, OVOL2, OXCT1, OXSR1, P3H3, PA2G4, PABIR2, PABIR3, PABPC1L, PAICS, PAIP2, PAK3, PAK4, PAK5, PAN2, PANK1, PARG, PARP1, PARP16, PARP2, PARPBP, PAX6, PAXBP1, PAXIP1, PBK, PBRM1, PBX3, PBX4, PCBD2, PCBP2, PCBP3, PCDH15, PCDHGA1, PCGF2, PCGF6, PCLO, PCMT1, PCMTD1, PCNA, PCNT, PCNX4, PCSK1N, PDAP1, PDCD4, PDE3B, PDE4A, PDE4B, PDE4D, PDE7A, PDGFRA, PDIA4, PDK1, PDS5A, PDS5B, PDSS1, PDSS2, PDZRN3, PEG10, PELP1, PGAP1, PGM1, PGM2L1, PGP, PHACTR1, PHACTR4, PHB2, PHF14, PHF19, PHF20, PHF6, PHF7, PHGDH, PHIP, PHTF1, PHTF2, PIBF1, PID1, PIEZO2, PIF1, PIGC, PIGK, PIGU, PILRA, PILRB, PIMREG, PIN4, PIP5K1C, PIPOX, PITHD1, PKD1, PKD2, PKIA, PKMYT1, PKN3, PKNOX1, PKP4, PLAAT1, PLCB4, PLCE1, PLEKHA8, PLEKHG2, PLEKHO1, PLK1, PLK4, PLS1, PLXNC1, PMFBP1, PNMA2, PNN, POC1A, POC1B, POC5, PODXL2, POLA1, POLA2, POLD2, POLD3, POLDIP3, POLE, POLE2, POLH, POLN, POLQ, POLR1A, POLR2A, POLR2B, POLR2D, POLR3C, POMGNT2, POT1, POU2F1, POU3F2, POU3F3, PPAT, PPCDC, PPDPF, PPFIA2, PPHLN1, PPIA, PPIG, PPIH, PPIL3, PPM1D, PPM1E, PPM1G, PPME1, PPP1CC, PPP1R35, PPP2R3C, PPP2R5C, PPP2R5D, PPP4R1, PPP4R2, PRC1, PRCP, PRELID2, PRICKLE1, PRIM1, PRIM2, PRIMPOL, PRKAA2, PRKAR1B, PRKAR2B, PRKCE, PRKCI, PRKCSH, PRKD1, PRKDC, PRMT3, PRMT7, PROSER3, PROX1, PRPF40B, PRR11, PRRC2A, PRRC2B, PRSS48, PRTFDC1, PSIP1, PSMA1, PSMA4, PSMB5, PSMC3IP, PSMD1, PSMD14, PSMD5, PSPC1, PSPH, PSRC1, PSTK, PTAR1, PTBP1, PTBP2, PTDSS1, PTGES3, PTGR3, PTK7, PTMA, PTMS, PTPA, PTPDC1, PTPN12, PTPN4, PTPRN2, PTPRO, PTPRS, PTPRZ1, PTTG1, PUM2, PUS7, PYM1, QRICH1, QRICH2, QRSL1, QSER1, QSOX2, R3HDM1, R3HDM2, RAB27B, RAB2A, RAB3IP, RACGAP1, RAD18, RAD21, RAD23A, RAD51AP1, RAD51B, RAD51C, RAD54B, RAD54L, RAE1, RAF1, RAI14, RALGAPA2, RALGPS1, RALY, RAN, RANBP1, RANBP17, RANBP3, RANBP9, RANGAP1, RAP1GDS1, RAP2A, RAPH1, RASA2, RASAL2, RASSF1, RBBP4, RBBP8, RBL1, RBL2, RBM12B, RBM14-RBM4, RBM15, RBM17, RBM8A, RBMX, RCC1, RCC2, RCOR1, RDM1, REC8, RECK, RECQL, RECQL4, REEP1, REEP3, REEP4, RELL1, REV3L, REXO5, RFC1, RFC2, RFC3, RFC4, RFC5, RFWD3, RFX2, RFX3, RFX7, RGMB, RGS17, RGS3, RGS7, RHEB, RIC8B, RIF1, RIMS1, RIMS2, RINT1, RIOX2, RMDN3, RMI1, RMND1, RNASEH2B, RNF123, RNF126, RNF157, RNF168, RNF169, RNF34, RNF4, RNFT2, RNGTT, ROCK2, RORB, RP2, RP9, RPA1, RPA2, RPA3, RPAP3, RPGRIP1L, RPIA, RPL10A, RPL14, RPL15, RPL27A, RPL29, RPL34, RPL35, RPL4, RPL41, RPLP0, RPN2, RPP38, RPRD1B, RPRD2, RPS15, RPS18, RPS19, RPS2, RPS23, RPS27A, RPS29, RPS3, RPS4X, RPS6KA5, RPS7, RPS8, RPSA, RRM1, RRM2, RRP1B, RSBN1, RSBN1L, RSRC1, RSRC2, RTKN2, RTN3, RTN4, RTRAF, RTTN, RUNDC3B, S100A6, S100PBP, SACK1D, SACS, SAE1, SALL3, SAMD14, SAMTOR, SANBR, SAP130, SARM1, SASS6, SATB2, SATL1, SAXO6, SCAF11, SCAF4, SCARA3, SCD5, SCFD2, SCG5, SCLT1, SCMH1, SCML1, SCML2, SCN1A, SCN2A, SCN3A, SCN8A, SCUBE3, SCYL3, SDHAF3, SDK1, SEC22A, SEC22C, SEC61A2, SEC63, SEH1L, SELENOI, SEMA4C, SEMA5B, SENP1, SENP5, SEPHS1, SERHL2, SERINC5, SESTD1, SET, SETBP1, SETD1B, SEZ6, SF3A2, SF3B3, SFI1, SFMBT1, SFPQ, SGCB, SGCE, SGO1, SGO2, SH3BGR, SH3BGRL, SH3BGRL2, SH3D19, SHC3, SHCBP1, SHD, SHLD1, SHMT1, SIAH1, SIM2, SIMC1, SINHCAF, SIPA1L3, SIVA1, SKA1, SKA2, SKA3, SKP2, SLBP, SLC12A6, SLC16A1, SLC16A14, SLC16A4, SLC16A7, SLC19A1, SLC20A1, SLC24A3, SLC25A21, SLC25A25, SLC25A40, SLC2A13, SLC2A4RG, SLC30A9, SLC35E3, SLC35F1, SLC35G1, SLC36A4, SLC37A3, SLC38A1, SLC38A2, SLC39A6, SLC44A5, SLC4A7, SLC4A8, SLC71A2, SLC9A5, SLC9C1, SLCO1A2, SLCO1B1, SLCO5A1, SLF1, SLF2, SLFNL1, SLIT1, SLX4, SLX4IP, SMARCA4, SMARCB1, SMARCC1, SMARCC2, SMC1A, SMC2, SMC3, SMC4, SMC5, SMCHD1, SMG9, SMIM13, SMIM14, SMIM8, SMO, SMPD3, SMPD4, SMTN, SMUG1, SMYD2, SMYD3, SMYD4, SNAPC3, SNCAIP, SNF8, SNRNP48, SNRPA, SNRPB, SNRPC, SNRPD1, SNRPE, SNRPF, SNRPG, SNTB2, SNTG1, SNX16, SNX25, SNX5, SNX8, SOBP, SOCS7, SORD, SOS2, SOX11, SOX13, SOX2, SOX4, SOX5, SP3, SP4, SPAG16, SPATS2, SPC24, SPC25, SPCS2, SPCS3, SPDL1, SPDYE1, SPDYE2, SPDYE3, SPDYE5, SPICE1, SPIDR, SPIRE2, SPPL2B, SPPL3, SPRED2, SPRING1, SPRTN, SPSB4, SQLE, SRBD1, SRD5A1, SREBF2, SRGAP2B, SRI, SRP9, SRPK1, SRPK2, SRR, SRRT, SRSF10, SRSF12, SRSF2, SRSF3, SRSF4, SRSF7, SS18, SS18L2, SSBP3, SSH2, SSR2, SSRP1, SSX2IP, ST3GAL2, ST7, ST7L, STAG1, STAG2, STAG3, STAM, STARD9, STAT1, STAT5B, STAU2, STIL, STIM2, STIP1, STK11, STK17A, STK32C, STK33, STK35, STK38, STK39, STMN1, STMN3, STMP1, STOX2, STRBP, STRIP2, STRN, STT3B, STX2, STX8, STXBP1, STXBP4, SUCO, SUGP2, SUMF2, SUN2, SUPT16H, SUSD1, SUSD5, SUV39H2, SUZ12, SV2A, SVEP1, SVIP, SYN2, SYNC, SYNCRIP, SYNE2, SYNE3, SYT1, SYT16, TACC2, TACC3, TADA2A, TAF15, TAF2, TAF4, TAF4B, TAF5, TAF8, TAFA2, TAGLN3, TANC1, TANGO6, TAPT1, TASOR2, TBC1D31, TBC1D32, TBC1D7, TBCCD1, TBCD, TBL1XR1, TCAF1, TCAIM, TCEA1, TCEA2, TCEAL2, TCEAL4, TCEAL9, TCEANC2, TCERG1, TCF19, TCF20, TCF3, TCF7L1, TCFL5, TDP1, TEAD1, TEDC1, TEK, TENT4A, TEX10, TEX9, TFAM, TFAP2A, TFB1M, TFCP2, TFDP1, TFDP2, TFPI, TFRC, TGIF1, TGS1, THAP9, THOC1, THOC3, THOP1, THRAP3, THSD4, THUMPD3, THY1, TIAM2, TICRR, TIMELESS, TIMM23, TIMM23B, TK1, TLE2, TLE5, TLK1, TM7SF3, TMBIM6, TMED5, TMEFF2, TMEM106C, TMEM116, TMEM117, TMEM120B, TMEM131L, TMEM138, TMEM167A, TMEM178B, TMEM181, TMEM196, TMEM209, TMEM230, TMEM237, TMEM243, TMEM245, TMEM255A, TMEM33, TMEM39B, TMEM41B, TMEM45A, TMPO, TMSB10, TMX1, TMX4, TNFRSF13C, TNPO1, TNPO2, TNPO3, TNRC6C, TOMM70, TONSL, TOP2A, TOP2B, TOP3A, TOP6BL, TOPBP1, TOPORS, TOR1B, TOX3, TP53, TPGS2, TPI1, TPM4, TPR, TPST1, TPTE2, TPX2, TRA2B, TRAF2, TRAF3IP2, TRAF5, TRAIP, TRAM2, TRERF1, TRIM11, TRIM13, TRIM16, TRIM24, TRIM26, TRIM28, TRIM33, TRIM37, TRIM69, TRIOBP, TRIR, TRMT61B, TRMU, TROAP, TRPC1, TRPC3, TSEN15, TSEN2, TSHZ1, TSPAN11, TSPAN12, TSPAN13, TSPAN5, TSPAN9, TTC21B, TTC28, TTC33, TTC39C, TTC7B, TTF1, TTF2, TTI1, TTK, TTL, TUBA1A, TUBA1B, TUBB, TUBB2B, TUBB4B, TUBD1, TUBG1, TUBGCP3, TUBGCP5, TULP3, TULP4, TUT4, TWSG1, TXNDC12, TXNDC16, TXNDC9, TXNRD1, TYMS, TYW1B, UBALD2, UBB, UBE2C, UBE2E1, UBE2E2, UBE2E3, UBE2I, UBE2L3, UBE2S, UBE2T, UBE3C, UBTD2, UBTF, UBXN2A, UBXN7, UCHL1, UCHL5, UCK2, UGGT2, UHRF1, UHRF2, UMAD1, UMPS, UNK, UQCC2, UQCRH, URB2, USHBP1, USP1, USP10, USP13, USP14, USP22, USP31, USP37, USP39, USP43, USP49, USP5, UTP4, UXS1, VAMP7, VAV2, VAX2, VCP, VCPIP1, VCPKMT, VDAC3, VEGFA, VEZF1, VEZT, VIM, VIPR2, VIRMA, VKORC1L1, VPS13A, VPS45, VRK1, VSTM4, VTA1, VWCE, WAC, WASF1, WBP11, WDHD1, WDPCP, WDR12, WDR47, WDR62, WDR76, WDR90, WEE1, WNK1, WNK3, WRN, WRNIP1, WSCD1, XKR4, XPC, XPO1, XPO5, XPOT, XRCC2, XRCC3, XRCC4, XRCC5, XRCC6, XRN2, XYLB, YAF2, YBX1, YEATS2, YEATS4, YIPF6, YPEL1, YTHDF2, YWHAG, YWHAQ, YWHAZ, YY1, YY1AP1, ZBTB10, ZBTB18, ZBTB35, ZBTB46, ZBTB5, ZC2HC1A, ZC3H7A, ZC3H8, ZC3HC1, ZC4H2, ZCCHC7, ZCCHC8, ZCRB1, ZDHHC13, ZDHHC15, ZEB1, ZFP30, ZFP82, ZFP90, ZFPM2, ZGRF1, ZHX3, ZIC1, ZKSCAN5, ZMYM1, ZMYM4, ZNF100, ZNF107, ZNF117, ZNF124, ZNF136, ZNF138, ZNF148, ZNF155, ZNF184, ZNF207, ZNF208, ZNF212, ZNF219, ZNF250, ZNF253, ZNF254, ZNF257, ZNF273, ZNF292, ZNF300, ZNF331, ZNF33A, ZNF354C, ZNF362, ZNF367, ZNF398, ZNF429, ZNF43, ZNF430, ZNF431, ZNF438, ZNF439, ZNF441, ZNF454, ZNF486, ZNF491, ZNF492, ZNF516, ZNF519, ZNF529, ZNF560, ZNF569, ZNF595, ZNF639, ZNF654, ZNF66, ZNF675, ZNF676, ZNF678, ZNF680, ZNF681, ZNF682, ZNF684, ZNF69, ZNF704, ZNF711, ZNF714, ZNF718, ZNF721, ZNF723, ZNF726, ZNF727, ZNF730, ZNF736, ZNF738, ZNF75A, ZNF76, ZNF771, ZNF785, ZNF789, ZNF804B, ZNF823, ZNF827, ZNF83, ZNF85, ZNF850, ZNF90, ZNF92, ZNF93, ZNF98, ZNF99, ZNRF1, ZRANB3, ZSCAN23, ZSWIM4, ZSWIM9, ZW10, ZWILCH, ZWINT
Column: mmc3.xlsx-markers_in_paired_data-Unnamed_2

Genes (971): A2M, ABCB1, ABCB4, ABCB9, ABCD3, ABCG1, ABCG2, ABLIM1, ABLIM3, ACACB, ACER2, ACOT9, ACSL3, ACSL5, ACTN1, ACTN4, ACVR1, ACVRL1, ADAM10, ADAM15, ADAMTS10, ADAMTS8, ADAMTS9, ADAMTSL2, ADARB1, ADCY4, ADD1, ADGRF5, ADGRL2, ADGRL4, ADIPOR2, ADM, AFAP1L1, AFAP1L2, AFDN, AFF1, AFF3, AFF4, AGAP1, AGAP3, AGFG1, AHNAK, AIF1L, AKAP12, AKT3, ALPL, ALS2CL, ANGPT2, ANKRD11, ANKRD29, ANKS1A, ANO10, ANO2, ANP32B, ANXA1, ANXA3, AP2A2, AP2B1, AP3S1, APBB2, APOL3, APOLD1, APP, ARAP3, ARFGEF2, ARGLU1, ARHGAP18, ARHGAP26, ARHGAP27, ARHGAP29, ARHGEF12, ARHGEF28, ARHGEF7, ARID5A, ARL15, ARRDC2, ARSG, ASAP1, ATAD2, ATF7IP2, ATG12, ATOH8, ATP10A, ATP11A, ATP11B, ATP7B, ATP8B1, AUTS2, AXIN2, B2M, B4GALT1, BACE2, BAIAP2, BBS9, BCAM, BCAP29, BCAP31, BCAR3, BCAS3, BCL2L1, BHLHE40, BMP6, BMPR2, BSG, BTNL9, C17orf67, C1orf54, C2CD2, CA2, CA4, CA5A, CADPS2, CALCOCO2, CARD8, CASKIN2, CASP10, CASP4, CASS4, CAST, CAV1, CAVIN2, CBFA2T3, CCDC141, CCDC186, CCDC50, CCDC60, CCDC68, CCDC85A, CCM2L, CCN1, CCN2, CCND3, CCNL1, CCNY, CCSER1, CCSER2, CD109, CD2AP, CD320, CD34, CD46, CD55, CD58, CD59, CD93, CD99, CDA, CDC14A, CDC37, CDC42EP3, CDC42EP4, CDH5, CDK17, CDKN1A, CDYL2, CEMIP2, CEP112, CERK, CFH, CFLAR, CGNL1, CHKA, CHSY1, CLDN5, CLEC1A, CLIC4, CLIC5, CMTM8, CNKSR3, CNOT12, CNOT6L, CNOT8, CNTNAP3, CNTNAP3B, COBLL1, COL18A1, COL4A1, COL4A2, CPD, CPLX1, CPNE8, CPPED1, CPT1A, CRACDL, CRACR2B, CREM, CRIM1, CRIP2, CSNK1A1, CSNK1D, CSRNP1, CTBP2, CTBS, CTNNA1, CTNNB1, CTTNBP2NL, CYB5R3, CYTH1, CYTH3, CYYR1, DAB2IP, DACH1, DCBLD1, DCHS1, DDX60, DDX60L, DENND2C, DENND3, DENND4C, DEPTOR, DGKE, DGKH, DGKZ, DGLUCY, DIPK2B, DLC1, DLL4, DNAJB6, DNAJC1, DNAJC15, DOC2B, DOCK1, DOCK6, DOCK9, DSTN, DUSP1, DUSP6, DYNC2I1, DYSF, EBF1, ECE1, ECHDC2, EDN1, EDN3, EFNB2, EGFL7, EHD4, EIF1, ELF1, ELK3, ELOVL7, EMCN, EML1, EMP1, EMP2, ENG, ENTPD1, EOGT, EPAS1, EPB41L4A, EPHA3, EPHA4, EPS8, EPS8L2, EPSTI1, ERG, ERICH1, ESAM, ESYT2, ETS1, ETS2, EVA1A, EVA1C, EXOC6, EXOC6B, EXPH5, FAM107A, FAM111A, FAM120B, FAM89A, FBXL6, FBXO31, FBXW7, FCHO2, FGD4, FGD5, FGD6, FGFR1, FGR, FHOD1, FKBP5, FKBP9, FLI1, FLNB, FLT1, FLT4, FLVCR2, FMNL3, FN1, FNBP1L, FNDC3B, FOS, FOSB, FOSL2, FOXF1, FOXN3, FOXO3, FOXP1, FRAS1, FRMD8, FRYL, FYN, FZD4, FZD6, GALNT15, GALNT18, GARRE1, GAS2L1, GAS6, GFOD1, GFUS, GGT5, GIMAP8, GIT1, GLIS3, GLTP, GMDS, GNA14, GNAI2, GNB1, GNG5, GPCPD1, GPIHBP1, GPR35, GPR85, GRAP, GRAPL, GRB10, GRK5, GSDMD, GSN, GUK1, HDAC7, HDGFL3, HEG1, HELZ2, HERC2, HERC6, HERPUD1, HES1, HIF3A, HIPK3, HIVEP1, HLA-B, HLA-C, HLA-E, HLF, HMCN1, HOMER2, HPCAL1, HSPA12B, HSPG2, HYAL1, HYAL2, ICA1, ICAM2, ID1, IER2, IFI27, IFI44, IFI44L, IFIH1, IFNGR1, IGF1R, IGF2BP2, IGFBP3, IGFBP7, IKBKB, IL13RA1, IL17RD, IL18R1, IL1R1, IL4R, IL6ST, IMPDH1, INF2, INPP5D, INSR, IQGAP1, IQSEC1, IRAK3, ISM1, ITGA1, ITGA10, ITGA5, ITGA6, ITGAV, ITGB1, ITIH5, ITM2A, ITPKB, ITPKC, ITPR3, ITPRID2, ITPRIP, JAG1, JAG2, JAK1, JCAD, JMJD1C, JUND, KALRN, KANK3, KAT6A, KCNC4, KCTD3, KDR, KIAA1549, KIAA1671, KLF12, KLF2, KLF3, KLF4, KLF6, KLF7, KLF9, KLHL5, KRAS, LAMA2, LAMA3, LAMA5, LAMB2, LAMC1, LARGE1, LATS2, LDB2, LDLR, LDLRAD3, LEF1, LEPR, LHFPL6, LIMCH1, LIMK2, LIMS2, LMBR1, LMCD1, LMNTD1, LNX2, LRCH1, LRMDA, LRP8, LSR, LSS, LUZP1, MAFF, MAFK, MAGI1, MAML3, MAOA, MAP1LC3A, MAP3K20, MAP3K6, MAP4, MAP4K2, MAPK11, MAPKBP1, MATN3, MBNL1, MCAM, MCC, MCF2L, MCL1, MCTP1, MDFIC, MECOM, MEF2A, MEGF6, MFSD2A, MGAT4A, MGLL, MGMT, MGST2, MICALL2, MIDEAS, MIER2, MKNK2, MLKL, MMP28, MMRN2, MOV10, MPP3, MRPL1, MRTFB, MSN, MSRB3, MT1E, MT1M, MT2A, MTUS1, MX1, MXD4, MYCT1, MYH9, MYO10, MYO15B, MYO1B, MYO1C, MYO1E, MYO5C, MYO6, MYOF, MYRIP, NAMPT, NBEAL2, NBPF20, NCALD, NCOA1, NCOA7, NDRG1, NEBL, NECTIN2, NEDD4L, NEDD9, NEIL1, NEK3, NEK5, NET1, NFIB, NFKBIA, NHERF2, NHSL2, NHSL3, NIBAN2, NID1, NIPAL2, NKD1, NKD2, NKTR, NLRC5, NLRP1, NOD1, NOS3, NOSTRIN, NOTCH4, NOVA2, NOX4, NPAS2, NPDC1, NPIPB11, NPIPB13, NPIPB3, NPIPB4, NPIPB5, NR4A1, NR5A2, NRP1, NSMCE1, NXN, OCLN, ODF2L, OPA3, OPTN, OSBPL10, OSMR, PACSIN2, PAK4, PALD1, PALM, PALMD, PAM, PAPSS2, PAQR5, PARP12, PARP14, PARP9, PARVB, PAWR, PCCA, PCDH1, PCDH11Y, PDCD4, PDE10A, PDE4D, PDGFB, PDLIM1, PDLIM7, PDXK, PDZD2, PEAR1, PECAM1, PELI1, PER1, PGAP6, PGGHG, PGR, PHF10, PHLDB2, PIAS1, PICALM, PIEZO1, PIK3C2A, PINK1, PIP5K1C, PITPNA, PKN3, PKP4, PLAT, PLCB4, PLCG2, PLEKHA1, PLEKHG1, PLLP, PLPP1, PLS3, PLSCR1, PLXNA2, PLXND1, PML, PODXL, POMP, PON2, PPARD, PPFIBP1, PPM1F, PPM1H, PPP1R13B, PPP1R13L, PPP1R16B, PPP2R2D, PPP3CC, PRAG1, PRDM1, PRELID2, PREX2, PRICKLE2, PRKAB1, PRKCH, PRKD2, PRKD3, PRKX, PROM1, PRSS12, PRSS23, PRX, PTCHD4, PTPN12, PTPN14, PTPRB, PTPRG, PTPRK, PTPRM, PXDC1, PXN, RAB11FIP5, RAI14, RALB, RAMP3, RAP1A, RAP1B, RAPGEF1, RAPGEF2, RAPGEF3, RAPGEF4, RAPGEF5, RAPH1, RASAL2, RASGRF2, RASGRP2, RASGRP3, RASIP1, RASSF1, RASSF3, RASSF8, RB1, RBFOX2, RBM20, RBMS1, RBMS2, RBMS3, RBPMS, RCSD1, RDH13, REEP3, RELL1, RERG, RGCC, RGN, RGS3, RGS6, RHOA, RHOBTB1, RHOC, RHOJ, RIMKLB, RIN2, RIPOR2, RND3, RNF115, RNF144B, RNF220, ROBO4, RP1, RPGR, RPH3AL, RPS6KA2, RREB1, RUNDC3B, S100A13, S1PR1, SAMD12, SAMD5, SASH1, SAT1, SBF2, SCARB1, SCARF1, SCML1, SEC14L1, SEC24B, SEMA3F, SEMA3G, SEMA6B, SERINC5, SERPINB1, SERPINB6, SERPINB9, SERPINE1, SESTD1, SGPP2, SH2D3C, SH3BGRL2, SH3BP4, SH3TC1, SHANK3, SHC2, SHE, SHFL, SHROOM1, SHROOM2, SHROOM4, SIGIRR, SIPA1L2, SIRAL2, SIRT5, SKI, SLC12A2, SLC16A1, SLC16A14, SLC16A2, SLC16A6, SLC1A1, SLC20A1, SLC22A23, SLC22A5, SLC25A24, SLC25A29, SLC26A2, SLC2A1, SLC2A3, SLC30A1, SLC31A1, SLC38A5, SLC39A10, SLC39A8, SLC48A1, SLC52A3, SLC5A4, SLC5A6, SLC7A1, SLC7A11, SLC7A5, SLC7A8, SLC9A1, SLCO1A2, SLCO2A1, SLCO2B1, SLCO3A1, SLCO4A1, SLFN11, SLFN12L, SLK, SMAD6, SMAD9, SMARCA2, SMCHD1, SMCO4, SMG1, SMIM3, SMTN, SNED1, SOCS2, SORBS1, SORBS2, SORBS3, SORT1, SP100, SPAAR, SPARC, SPARCL1, SPATA6L, SPC25, SPOCK3, SPRED2, SPRY1, SPRY4, SPTBN1, SRARP, SRGAP2, SRGN, SRPK2, SRSF3, SRSF4, SRSF5, ST3GAL1, ST3GAL6, ST6GAL1, ST6GALNAC1, ST6GALNAC3, ST8SIA6, STARD13, STARD3, STARD4, STARD8, STAT3, STK10, STK24, STK38, STN1, STOM, STOX2, STX12, STX3, STXBP6, SULT1B1, SULT1C4, SUSD6, SVIL, SWAP70, SYNE1, SYNE2, SYNJ2, SYT1, TACC1, TAF13, TAF1C, TAGLN2, TAL1, TAMALIN, TANC1, TAOK2, TBC1D1, TBC1D22A, TBC1D2B, TBC1D4, TBC1D9, TBCD, TBL1X, TBX3, TCF7L2, TCIRG1, TCN2, TDRD10, TDRP, TEAD1, TEAD4, TEK, TES, TFRC, TGFBR2, TGFBR3, TGM2, THAP4, THSD1, THSD4, THSD7A, TIE1, TIMP3, TINAGL1, TIPARP, TJP1, TLE1, TLE5, TM4SF18, TM6SF1, TMC1, TMCC3, TMEM132C, TMEM184B, TMEM204, TMEM243, TMEM44, TMEM50B, TMEM74B, TMOD3, TMPO, TMSB10, TMTC1, TNFAIP1, TNFRSF10D, TNFRSF14, TNS2, TNXB, TOX2, TPD52L1, TPM1, TPM3, TPM4, TPST2, TPT1, TRAF5, TRIB2, TRIM22, TRIM38, TRIM56, TRIO, TRIP10, TRIP4, TRPM3, TRPM4, TRPM6, TSC22D1, TSC22D3, TSHZ2, TSPAN14, TSPAN4, TSPAN5, TSPAN9, TTN, TUBB6, UACA, UBC, UNC13B, UNC5B, USP12, USP34, USP53, USP54, USP6NL, UTRN, UVRAG, VASP, VAV3, VCF1, VCL, VEGFC, VIM, VPS37B, VRK2, VSIR, VWA1, VWA2, VWF, WARS1, WASF2, WASHC2A, WDFY1, WDR1, WIPI1, WTIP, WWC2, WWC3, WWP1, WWTR1, XAF1, YAP1, YBX3, YES1, ZBTB16, ZBTB38, ZBTB46, ZC3HAV1, ZCCHC14, ZFAND3, ZFAND5, ZFP36, ZFYVE28, ZNF160, ZNF347, ZNF366, ZNF385B, ZNF385D
Column: mmc3.xlsx-markers_in_paired_data-Unnamed_3

Paper: PMC10694621 (part 4 of 8)
